Gene lists read by software from the paper's tables and supplementary files (Rummagene). Names were converted to human gene symbols, whatever the organism studied; row order is not kept.

Genes (61): AHR, AR, ATF4, BCL3, BCL6, BDP1, BRCA1, CBX3, CEBPB, CEBPD, CERS6, CTCF, E2F1, E2F2, E2F7, E2F8, ETS1, EZH2, FOSL1, FOSL2, FOXM1, FOXO1, FOXP1, GATA3, GTF2IRD1, H2AZ1, HMGA1, HNF4A, HNF4G, JUN, JUNB, KLF5, KLF6, MAFK, MYBL1, MYBL2, NF1, NFAT5, NFE2L2, NR3C1, NRF1, PKNOX1, POLR2A, POU2F1, RAD21, RARB, SMC3, SOX4, SREBF2, STAT1, STAT3, TCF7L2, TEAD1, TF, TFDP1, THRA, THRB, TRIM28, YOD1, ZBED1, ZFY
Column: NIHMS1573440-supplement-2.xlsx-Table_2-Supplementary_Table_2_Links_between_27_TFs_and_532_putatively_regulated_genes
Caption: in comparisons of the whole transcriptome between the same time points (Supplementary Fig. 2hi; **Supplementary Table 1**)  Supplementary Table 1: Differentially expressed (DE) genes between 0 hour and 2 hour DEX time points (Cell number n = 1,054 for 0h and 1,049 for 2h). The “qval” is the false detection rate for the gene differential expression test (one-sided likelihood ratio test) across different DEX treatment points.Supplementary Table 2: Links between 27 TFs and 532 putatively regulated genes by LASSO regression analysis with 6,680 cells (with group name: activating links by newly synthesized mRNA, link number n = 986). The table also includes repressive TF-gene links (group name: repressive links by newly synthesized mRNA, link number n = 47) as well as links obtained by considering full mRNA expression (group name: links by full mRNA, link number n = 2,108).Supplementary Table 3: Beta value (β, 1 - Gene degradation rate) in each 2 hour time window, estimated via sci-fate

Genes (1218): AAAS, AATF, ABCB10, ABCE1, ABLIM1, ABTB2, ABTB3, ACAT2, ACTB, ACTG1, ACTL6A, ACTN1, ACTN4, ADAM9, ADCY9, ADD3, ADGRL2, ADM, ADRM1, AEN, AFAP1, AFF1, AFG2A, AGAP1, AGFG1, AGPAT5, AGR2, AHNAK, AHNAK2, AKAP12, AKAP13, ALDOA, ALMS1, ALPK2, ALYREF, AMD1, AMOTL1, AMOTL2, ANAPC11, ANGPTL4, ANKH, ANKMY1, ANKRD1, ANKRD44, ANKUB1, ANLN, ANP32B, ANP32E, ANTXR1, ANXA3, ANXA4, ARHGAP11A, ARHGAP11B, ARHGAP23, ARHGAP24, ARHGAP26, ARHGDIA, ARHGEF39, ARID1A, ARL13B, ARL6IP1, ARL6IP6, ARRB1, ARSJ, ASAP1, ASF1B, ASPH, ASPM, ATAD2, ATAD5, ATL2, ATP10A, ATP1A1, ATP2A2, ATRX, AUNIP, AURKA, AURKB, AUTS2, AXL, AZIN1, B4GALT5, BAMBI, BARD1, BAZ1B, BCL2L1, BCL9L, BDNF, BICC1, BIRC2, BIRC3, BIRC5, BLM, BMP1, BRCA2, BRI3BP, BRIP1, BRIX1, BTG3, BUB1, BUB1B, BUB3, C18orf54, C1QBP, C1orf174, C4orf46, CABYR, CACNA1D, CACNA2D1, CACNG4, CACYBP, CALD1, CALM2, CALM3, CAMK2D, CAND1, CANT1, CAPN2, CARHSP1, CASP2, CASP8AP2, CAV1, CAVIN1, CAVIN2, CBX1, CBX2, CCDC138, CCDC14, CCDC150, CCDC18, CCDC34, CCDC68, CCDC80, CCDC85C, CCDC86, CCDC88A, CCN1, CCN2, CCNA2, CCNB1, CCNB2, CCND3, CCNE1, CCNE2, CCNF, CCP110, CCT2, CCT3, CCT4, CCT5, CCT6A, CCT7, CD63, CDC20, CDC25A, CDC25B, CDC25C, CDC27, CDC42EP1, CDC42EP3, CDC45, CDC6, CDC7, CDCA2, CDCA3, CDCA4, CDCA5, CDCA7, CDCA7L, CDCA8, CDH2, CDH4, CDK1, CDK2, CDK4, CDK5RAP2, CDK6, CDKL5, CDKN1A, CDKN1B, CDKN2C, CDKN3, CDT1, CDV3, CEACAM19, CEMIP2, CENPA, CENPE, CENPF, CENPH, CENPI, CENPK, CENPN, CENPO, CENPP, CENPQ, CENPU, CEP128, CEP135, CEP152, CEP192, CEP295, CEP55, CEP57, CEP78, CEP89, CEP97, CFAP20DC, CFL1, CFLAR, CHAF1A, CHAF1B, CHEK1, CHRAC1, CHST11, CIDEC, CIP2A, CIT, CITED4, CKAP2, CKAP2L, CKAP5, CKS1B, CKS2, CLDN1, CLIC4, CLMN, CLN6, CLSPN, CLTC, CMC2, CMIP, CNN2, CNOT7, CNP, CNTLN, CNTN1, CNTRL, CNTROB, COL4A2, COL4A4, COL5A2, COPS3, CORO1C, CORO2A, COTL1, CPAP, CPEB2, CPSF3, CPSF6, CREBBP, CRIM1, CRK, CRTC3, CRY1, CSE1L, CSGALNACT1, CSNK2A1, CSRNP1, CSRP1, CSTF3, CTDSPL, CTNNA3, CTNNAL1, CUEDC1, CXCL5, CYP1B1, CYP24A1, CYTH3, DAPK3, DARS2, DBF4, DBF4B, DCAF10, DCAF7, DCDC2, DCK, DCLRE1A, DCP1A, DCTPP1, DCUN1D3, DCUN1D4, DDAH1, DDIAS, DDIT4, DDX11, DDX21, DDX39A, DEK, DENND3, DEPDC1, DEPDC1B, DGKD, DHCR24, DHFR, DHX9, DIAPH1, DIAPH3, DKC1, DKK1, DLC1, DLGAP5, DMXL2, DNA2, DNAJA1, DNAJC1, DNAJC22, DNAJC6, DNAJC9, DNM1L, DOCK4, DOCK5, DOCK9, DSCAML1, DSCC1, DSN1, DSP, DST, DTYMK, DUSP1, DUSP16, DUSP5, DUT, DYNC1LI1, DYNC2I2, DYNLL1, EBP, ECT2, EDN2, EED, EEF1E1, EEF2, EFCAB11, EIF1, EIF1AX, EIF2S2, EIF3B, EIF3J, EIF4A1, EIF4A3, EIF4EBP1, EIF4G2, EIF5, EIF5A, EIF5B, ELMO1, EML4, EMP1, EMP2, ENAH, ENOX2, EPAS1, EPB41L2, EPB41L4A, EPHA2, EPHB2, EPS8, ERAL1, ERCC6L, EREG, ERGIC1, ERGIC2, ERRFI1, ESCO2, ESPL1, ETF1, EXO1, EXOSC8, EXOSC9, EYA4, FAAP24, FAF1, FAM111A, FAM111B, FAM161A, FAM20C, FAN1, FANCA, FANCB, FANCC, FANCD2, FANCI, FANCL, FANCM, FASN, FBL, FBLN1, FBN2, FBXL5, FBXO5, FEN1, FERMT2, FGA, FGD4, FGF2, FIGNL1, FIRRM, FKBP4, FKBP5, FLNB, FLRT3, FLVCR2, FN1, FN3KRP, FNBP1L, FRMD3, FRMD6, FTL, FUS, G2E3, GABRA5, GADD45B, GALNT13, GAPDH, GAPVD1, GAS2L3, GCLM, GEMIN4, GEN1, GGCT, GGH, GINS1, GINS2, GINS4, GIT1, GJC1, GLA, GLDC, GLG1, GLO1, GLRX, GLRX5, GLS, GLUL, GMNN, GMPS, GNAI1, GPATCH8, GPC6, GPD2, GPN3, GPRC5A, GPRIN3, GPS2, GPSM2, GRAMD1B, GRIN2B, GSDME, GSTCD, GTPBP4, GTSE1, GULP1, H1-0, H1-2, H1-3, H1-4, H2AC20, H2AC6, H2AX, H2AZ2, H2BC12, H2BC5, H3-3B, H4C3, HACD3, HASPIN, HAT1, HAUS1, HAUS2, HAUS6, HDAC7, HDGF, HEG1, HELLS, HERC4, HGD, HJURP, HMGCS1, HMGN1, HMGXB4, HMMR, HNRNPA2B1, HNRNPAB, HNRNPD, HNRNPDL, HNRNPF, HNRNPH1, HNRNPR, HNRNPU, HNRNPUL1, HOXC13, HPCAL1, HPGD, HPRT1, HSP90AA1, HSP90AB1, HSPA2, HSPA8, HSPB1, HSPD1, HSPE1, HSPH1, ICMT, IDI1, IER3, IFFO2, IFT25, IGF2BP3, IGFBP3, IGFBP4, IGSF11, INCENP, INHBB, IPO11, IPO4, IPO7, IPO9, IQCJ-SCHIP1, IQGAP3, IRF2BP2, IRS2, ITFG2, ITGA2, ITGA3, ITGA5, ITGB3BP, ITGB4, ITGB5, IVNS1ABP, JAG1, JAK2, JPH2, JPT1, KANSL1, KAT6A, KCNB1, KCNMA1, KCTD3, KDM3B, KEAP1, KHSRP, KIAA0232, KIAA0586, KIF11, KIF14, KIF15, KIF18A, KIF18B, KIF20A, KIF20B, KIF23, KIF24, KIF2A, KIF2C, KIF4A, KIF5B, KIFC1, KIFC3, KIRREL1, KIRREL3, KLHL23, KLHL29, KLHL4, KNL1, KNOP1, KNSTRN, KNTC1, KPNA2, KPNA3, KPNB1, KRR1, KRT18, KRT7, KRT8, KRT80, LAMB1, LARP4B, LATS2, LBH, LBR, LDLR, LDLRAD3, LGALS1, LGR4, LIFR, LIG1, LIMA1, LIMCH1, LIN52, LIN54, LIN7A, LIN9, LMNB1, LMNB2, LMO7, LPAR1, LPP, LRFN4, LRPPRC, LRR1, LRRC20, LRRC40, LRRC42, LRRC59, LRRC8A, LSM3, LSM4, LSM5, LTBP1, LURAP1L, LYSMD2, MACF1, MAD1L1, MAD2L1, MAGOHB, MALSU1, MAP1B, MAP2K3, MAP3K14, MAP7, MAPRE2, MASTL, MATR3, MBNL1, MCM10, MCM2, MCM3, MCM4, MCM5, MCM6, MCM7, MCM8, MCMBP, MDC1, MED13, MELK, MEPCE, MET, MGLL, MGME1, MGST1, MICAL2, MICAL3, MIDN, MIS18BP1, MKI67, MKNK2, MLEC, MLH1, MLLT10, MMS22L, MND1, MPHOSPH9, MPP3, MPRIP, MRE11, MRPL11, MRPL12, MRPL17, MRPL18, MRPL37, MRPL4, MRPL51, MRPL9, MSH2, MSH6, MT2A, MTBP, MTCL2, MTHFD2, MTLN, MTUS1, MYADM, MYBBP1A, MYH10, MYH9, MYO19, MYO1E, MYO5C, MZT2A, NASP, NAV3, NCAPD2, NCAPD3, NCAPG, NCAPG2, NCAPH, NCAPH2, NCBP1, NCEH1, NCS1, NDC1, NDC80, NDE1, NEDD1, NEDD4, NEDD9, NEIL3, NEK2, NEK7, NEMP1, NETO2, NFATC2IP, NFKBIA, NHS, NIBAN2, NLGN4Y, NNMT, NOC3L, NOL11, NOL7, NOLC1, NOP56, NOP58, NPAT, NPM1, NRG1, NRP1, NRP2, NSD2, NSD3, NT5C2, NT5DC3, NTN4, NTRK3, NUCKS1, NUCLEOLIN, NUDC, NUDCD1, NUDCD2, NUDT15, NUDT21, NUF2, NUMA1, NUP153, NUP155, NUP160, NUP188, NUP205, NUP210, NUP43, NUP54, NUP58, NUP62, NUP85, NUP88, NUP93, NUP98, NUSAP1, NXN, OAS3, OBI1, ODF2, OIP5, ORC1, ORC3, ORC6, OSBPL3, OSGIN1, OXR1, PA2G4, PABIR2, PABPC1, PACS1, PACSIN2, PAFAH1B3, PAGR1, PAICS, PALLD, PALM2AKAP2, PALS1, PANK2, PAPPA, PAQR4, PARD3B, PARP2, PARPBP, PAWR, PBK, PCDH9, PCF11, PCGF5, PCLAF, PCM1, PCMTD1, PCNA, PCNT, PCSK5, PDCD5, PDE1C, PDE3A, PDE3B, PDE4D, PDK4, PDXK, PER1, PGM2L1, PGP, PHACTR2, PHF19, PHF20, PHF5A, PHIP, PHLDA3, PHLDB2, PHLPP1, PHLPP2, PHTF2, PIMREG, PIP4K2A, PITPNA, PKP4, PLAAT3, PLAU, PLCB1, PLCB4, PLCH1, PLCL2, PLCXD1, PLD5, PLEKHA6, PLEKHJ1, PLK1, PLK4, PLOD2, PLP2, PLSCR1, PLXNA2, PMEPA1, PNRC1, POC1A, POLA1, POLA2, POLD1, POLD3, POLE, POLE2, POLQ, PPFIBP1, PPIF, PPIG, PPM1D, PPM1G, PPP1R12A, PPP1R12B, PPP3CA, PPP6R2, PPP6R3, PRC1, PRELID1, PRIM1, PRIM2, PRKAG2, PRKCA, PRKCE, PRKD1, PRKD3, PRKDC, PRMT3, PROSER2, PRPF40A, PRPS1, PRPSAP1, PRR11, PRR4, PSIP1, PSMA3, PSMC3IP, PSME3, PSPC1, PTBP1, PTDSS1, PTGES3, PTMA, PTPN12, PTPN14, PTPRF, PTPRJ, PTPRM, PTTG1, PUF60, PVR, QSER1, RAB11FIP3, RAB27B, RAB6A, RACGAP1, RAD1, RAD18, RAD51, RAD51AP1, RAD51B, RAD51C, RAD54B, RANBP1, RANBP17, RANGAP1, RASA2, RASAL2, RASSF8, RBBP4, RBBP6, RBBP7, RBBP8, RBFOX3, RBL1, RBM14, RBM20, RBM47, RBMS3, RBMX, RCC1, RCCD1, RDX, RECQL, REEP4, RFC1, RFC4, RFC5, RFLNB, RFWD3, RGS3, RHEB, RHNO1, RHOB, RIF1, RIN2, RMI1, RND3, RNF115, RNF144A, RNF145, RNF168, RNF26, ROCK1, ROCK2, ROR1, RPA1, RPA2, RPL13A, RPL18, RPL27A, RPL28, RPL37A, RPP30, RPS10-NUDT3, RPS16, RPS29, RPS4Y1, RPS5, RPS6KA3, RRAS2, RRBP1, RRM1, RRM2, RRP1B, RRS1, RSL24D1, RSPO3, RSU1, RTN4RL2, RTTN, RUVBL2, S1PR3, SACK1D, SACK1G, SAE1, SAMD4A, SANBR, SAPCD2, SASS6, SAXO6, SCD, SCG5, SCLT1, SCML2, SCNN1A, SDC4, SEMA3A, SEMA3C, SERPINE1, SESTD1, SET, SF3B3, SFMBT2, SFN, SGCD, SGK1, SGMS2, SGO1, SGO2, SH3RF2, SHANK2, SHCBP1, SHMT1, SHMT2, SIK1, SIK3, SIPA1L1, SIVA1, SKA1, SKA2, SKA3, SKP2, SLBP, SLC12A2, SLC16A3, SLC16A5, SLC1A5, SLC20A1, SLC22A5, SLC25A40, SLC25A5, SLC26A2, SLC35F3, SLC38A2, SLC39A10, SLC39A14, SLC3A2, SLC45A4, SLC46A1, SLC71A2, SLC7A11, SLC7A5, SLC7A6, SLC7A7, SLF1, SLF2, SLFN11, SLTM, SMC1A, SMC2, SMC4, SMC6, SMCHD1, SMOX, SMS, SMURF2, SNAPC1, SNRPB, SNRPD1, SNRPD3, SNRPE, SNX5, SNX8, SPAG5, SPAG9, SPC24, SPC25, SPDL1, SPIDR, SPTLC2, SRGAP1, SRRT, SRSF1, SRSF2, SRSF3, SSX2IP, ST3GAL1, STAG1, STAG2, STAMBPL1, STARD13, STIL, STIM1, STIP1, STMN1, STOM, STRN, SUPT16H, SUV39H2, SYBU, SYNCRIP, SYNE1, SYNE2, SYNM, SYNPO, SYT1, TACC3, TAF1B, TANC2, TATDN1, TBC1D1, TBC1D12, TBC1D8, TBCD, TBL1X, TCEAL9, TCERG1, TCIM, TCOF1, TCP1, TEX10, TFPI, TGFB2, TGFBI, TGFBR3, TGM2, THBD, THBS1, THEM6, THOC1, THSD4, TICRR, TIMM10, TIPARP, TIPIN, TK1, TKT, TM4SF1, TMEM164, TMEM97, TMOD3, TMPO, TMSB10, TNFAIP2, TNFRSF12A, TNIP1, TNPO3, TNS3, TNS4, TOMM40, TOP2A, TOPBP1, TOR3A, TP53I3, TPM1, TPR, TPRKB, TPX2, TRA2B, TRAM1, TRIM37, TRIM59, TRIP13, TRMU, TROAP, TSC22D3, TSKU, TSR1, TTC7A, TTF2, TTI1, TTK, TTLL7, TUBA1A, TUBA1B, TUBA1C, TUBA4A, TUBB, TUBB2A, TUBB4B, TUBG1, TUBGCP5, TXNRD1, TYMS, U2AF2, U2SURP, UACA, UBA2, UBASH3B, UBC, UBE2C, UBE2I, UBE2S, UBE2T, UBR7, UCHL5, UCK2, UGCG, UHRF1, UMPS, UNG, UQCC3, USP1, USP10, USP32, USP9Y, UTRN, UTY, VANGL1, VCL, VDAC3, VIM, VKORC1, VMA21, VMP1, VRK1, WBP11, WDHD1, WDR62, WDR76, WEE1, WIPF1, WNT7B, WWC1, WWOX, WWTR1, XPO1, XRCC2, XRCC3, XRCC5, YWHAH, YWHAQ, ZC3H12A, ZC3H12C, ZC3H14, ZFC3H1, ZFP36, ZFP36L1, ZGRF1, ZNF644, ZNHIT3, ZSWIM6, ZW10, ZWILCH, ZWINT, ZYX
Column: NIHMS1573440-supplement-2.xlsx-Table_2-Unnamed_1

Paper: PMC7416490
